Source: Rummagene, which extracts columns of genes from supplementary tables. Genes are given as human symbols even where the study used another organism, and not in the table's order.

Genes (5): IFNG, IL10, IL17A, IL4, TNF
Column: 41467_2025_64468_MOESM4_ESM.xlsx-Figure_4-Unnamed_28

Paper: PMC12537910
